Paper: PMC5882303
Source: Rummagene, which extracts columns of genes from supplementary tables. Genes are given as human symbols even where the study used another organism, and not in the table's order.

Column: oncotarget-09-15860.nxml--Transcript
Caption: treatment resulted in broad transcriptional changes as compared to a vehicle control (Supplementary Table **2**)  Transcripts with the greatest change upon Y100 treatmentHMOX1OSGIN1OKL38PPIFLAMB3HKDC1HBEGFSLC3A2CCNE2SLC1A5DHRS9UNKLHSPB8SPHK1CLDN1CDK5RAP2CPA4IFIT1CCNB1PLK1C13orf34HCP5CENPAKIF18AAURKAHMMRCCDC85AMETTL7ADLGAP5NEK2SYNC1
Genes (29): DLGAP5, CENPA, BORA, CDK5RAP2, CCNB1, PPIF, IFIT1, AURKA, LAMB3, TMT1A, HMOX1, CLDN1, SYNC, HKDC1, UNKL, OSGIN1, CCDC85A, PLK1, SLC3A2, SPHK1, NEK2, CPA4, HBEGF, HSPB8, DHRS9, CCNE2, SLC1A5, HMMR, KIF18A

Column: oncotarget-09-15860-s003.xlsx-DMSO_vs_Y100-Unnamed_8
Caption: control. Y100 treatment resulted in broad transcriptional changes as compared to a vehicle control (**Supplementary Table 2**)
Genes (1423): VAPB, SECISBP2, ART3, SNX7, LGALS8, WDR74, PLK1, DYM, AURKA, TIRAP, RNF24, RNFT2, KLHL21, PRSS36, NRP1, AKT1S1, OR52N2, BCL2L1, MUS81, LGALS9B, FUT8, ELMO1, ANKLE2, TMEM258, GLT8D1, SIMC1, SH3RF2, AASDH, UBL5, CCDC86, SLC6A6, RFFL, KIF20B, GPR161, NPRL2, ULBP2, PDGFA, MAPK11, IFTAP, MSI2, HYLS1, LRIG1, SPDL1, KLHL8, MTCP1, SKP2, SON, TRMT10C, MAST2, BCL2, CKS2, PLEKHG2, ARID4B, GALNT11, SDR16C5, LIAT1, SACK1D, TENT5B, DRC8, CENPF, CNOT7, UBAP1, RBBP9, TRIM5, ZXDC, C12orf76, ARF3, IFRD1, MTMR4, AADACL4, CMSS1, GNAQ, FOXK1, SLC22A15, KIAA1549, AAR2, HOXC9, FKBP1B, CENPC, HSPB8, BCDIN3D, LRRC8E, EIF1AX, MRPS12, YJEFN3, MC1R, SKA2, KRT18, ZNF385A, FKBP4, CLCN6, HACL2, CATSPER2, MYO18A, NECTIN2, CHST3, RTKN, NOL4, NR2C2AP, NHERF1, PSMG1, ABCB9, LMO4, SAPCD2, COL6A2, R3HDM1, MCEE, KEAP1, TRMT2A, MANEAL, MBP, SYNC, PAFAH2, TLCD3A, RNMT, QRICH2, STX12, BPGM, ALDH3B2, RIPPLY2, PGAP3, IMPDH1, DTNA, INPP1, PAK2, GJA1, CHKB, OSBPL2, DGKZ, POLR3E, CHST15, ZMIZ1, SLIRP, IPO7, MRPS6, XKR6, ANKRD13B, ZNF232, LCMT1, DPM2, NREP, NFKB2, E2F5, SMARCA1, BTN3A3, DDX11, ZNF771, DEPDC1B, RSAD1, UBXN11, ARHGAP24, MRPL11, FBXW10B, TRIM54, NAXD, DNAL4, PLIN3, KCNJ15, TSPAN13, ORC1, APOL2, HGS, SLC9A1, LPGAT1, SFN, TFAP4, MAFA, KLHL25, UPF1, RHBDD3, DACT3, RELN, JAKMIP3, ABHD4, FLOT2, TICAM1, GOLPH3L, MOCOS, ZNF839, RAET1G, CTH, BATF3, SLC25A24, HBP1, PRB2, PNMA1, CDCA8, ATP6V1H, EVA1C, CAAP1, HCFC1R1, FNIP1, IRX2, CCDC112, WDR41, AKT3, CTSL, PPFIBP2, KIF11, UBE2D3, SUPT3H, DNAJC24, NRCAM, TMEM201, CFAP418, DR1, DGKG, RPL38, DNAJC21, KCNG1, MMS19, SPRR1B, ZDHHC18, GFOD2, CD163L1, TARDBP, EFEMP1, RELCH, CDC25A, LETM2, ST8SIA5, GPSM2, CEP44, TGDS, ATP8B2, ACBD7, SURF6, FBL, POP1, H4C12, REPIN1, CILK1, G2E3, ASPM, ADGRG1, PDZK1, CHD6, HSD11B1L, TRPT1, MED7, TNFAIP2, TFAP2A, CR1, WDFY2, GGA1, SLC3A2, TLR3, OSBPL3, TERF1, PIP4K2B, PLEKHO1, TSC22D2, EXD2, PSMC3IP, HCCS, SLC25A45, KCTD7, WDFY3, MYD88, NDUFC1, SLCO1B1, MACO1, AAMDC, UBE2C, IFT38, DDX52, ZDHHC4, ICA1L, MRPL51, GNA12, SDHAF4, BTF3, AVPI1, ITGB8, PRMT1, MAN2A1, ZNF322, CNIH4, RTN4IP1, DST, TM4SF19, DIXDC1, ITPRIP, EGR1, LOC102724197, CCDC89, ZFP36L1, TBC1D17, CHST4, CMKLR2, CTTN, ARB2A, ABCF3, TPRKB, UBE2Z, ARL6IP1, THSD1, FBXO4, JARID2, NCR3LG1, ACADVL, OIP5, DMP1, POLR2A, NCAM2, GDPD1, KIF14, TMEM187, MT1E, NUP133, SERF2, TNS3, AKIP1, BBS2, IL15, PPWD1, CARS1, MAFG, ADAMTS13, MARK2, HMMR, BEND3, SOX4, SCG5, NOP16, C10orf90, MTHFD1, GPRC5C, ICE1, HSD17B8, BMAL2, ST3GAL1, ZNF337, GPAM, TRAPPC11, MYO19, IFT22, EIF3B, PKP3, PHF21A, ATF6B, MNAT1, ATP5PD, PDCD11, ARL6IP5, PARPBP, ACTR2, CLMN, ECM1, SPPL3, SH3RF1, DGCR8, H3C8, SUPT16H, SUFU, TCEAL3, CBLL1, RPL26L1, GABRE, CAP1, SYP, MYLK2, CCNE2, SEMA6D, PPIF, BTBD3, CYP11A1, DHPS, ZNF530, E2F6, PELI3, AKR1C2, MAPK13, ANKRD36, MYH10, RTL8A, COX20, SLC35E3, HDHD2, CDK5RAP2, TRPS1, CAPRIN1, PSMB7, C19orf12, PLCXD1, CCT5, SLC25A1, FSIP1, SDCBP2, TRIM47, BUB1, KLK10, DLC1, NBPF14, RALGPS2, ZNF629, CYP4F2, CRHR1, FBLIM1, ANKRD13D, CEMIP, PRKCG, KCNJ14, AKR1B1, NQO2, ADAM33, SHISA4, H3C7, VSTM4, ELMOD2, MMP23B, NIF3L1, PNISR, CUL1, ARL6, VAMP1, INO80C, C1RL, TNFRSF10C, KDSR, ADAM17, FAM219A, SLC25A39, KALRN, RNASEK, KPNA2, SMIM19, KNSTRN, ZFC3H1, TMPRSS3, PALM2AKAP2, CDKN2D, HNRNPA2B1, RHOT1, PSG4, PSMC6, LFNG, PLEKHF1, CREB1, HLX, RBMS1, GCSAM, TRDMT1, CTDP1, EAPP, EYS, TMEM8B, MGAT2, SCMH1, BRD8, RREB1, PHF1, DUSP22, YTHDC1, PCF11, PGS1, TMT1A, SH2D4A, STIP1, ZNF562, KCTD20, HNRNPLL, CLDN14, COA5, COMMD1, RBBP8, PRKD2, SLCO4A1, SCFD2, PIK3C2B, MIDEAS, UGT2B11, UBXN8, SPATA32, MED17, CEBPD, SPEF2, ZBTB34, OLR1, OR6V1, ASH2L, FAM50A, NXPE3, C9orf40, PPHLN1, LYPD6B, CLCC1, NAV2, RALA, FBXW5, DHRS9, ASAP3, DIP2A, SEL1L3, HS2ST1, PLP2, GASK1B, CFAP410, INKA2, TRIB2, PLEKHM1, TNP1, SETMAR, DRC4, ZBTB14, KIF3A, OSGIN1, ENSA, EMC2, MAFB, LGMN, AFMID, AIDA, GEN1, RUBCN, ME1, SYNM, AKTIP, SERPINA10, TMEM169, ZNF34, DLST, ACAD11, RECQL5, ARHGAP31, ZNF799, FBXO17, PORCN, FIGNL1, SSBP2, ZNF703, HECTD2, PPIL3, COL5A2, ZNF3, NRDC, COMMD3, SWT1, DKK1, SLC35F2, HAUS1, DHX16, MMP28, TAMM41, CTSK, RCE1, STK17B, FRZB, RER1, KLRC2, RRP8, CD109, ANXA11, BAGE3, CHAF1A, POLR2J, HROB, NXF1, OVGP1, LYAR, SLC8B1, SLC35E4, ORAI1, TYRO3, FXYD5, VANGL1, TBL1XR1, TMEM218, CCNT2, IFT74, SGO2, CASP4, ALG3, BANP, SCN4B, VAPA, TSR2, MX1, UTP14A, SNAP23, SPHK1, COL8A2, GET3, BCL9, RAP1A, CENPA, CRYZL1, MT1F, TNFRSF10D, PRCP, METTL3, SPOP, TRAK1, E2F2, RAD51B, MTCH1, TOR1A, ANKS1A, GPBP1L1, SCRN3, USP9X, PEX19, SRXN1, LRATD2, LAMB3, CNRIP1, SPATA7, CCNF, BCL2L13, TMEM191B, ELAC1, CDKN2B, BORA, MTHFD1L, RBL2, PRPF4, SMC4, PPP3CA, TTC23, ERCC3, NCOA1, SLCO3A1, COLEC11, RFC3, B2M, ST18, URGCP, MAP2, ABCC3, GJB3, CASK, ZNF672, CD2AP, DDX23, COG2, FAHD1, CPSF4, HTRA3, CDC25C, SMC6, ARL5B, UNKL, MRPL19, SAMD10, HDAC6, IPPK, MDP1, GTF2F2, P2RX7, KLHL29, ZNF275, NBPF9, MAD2L2, SNAPIN, GAGE5, ISG20L2, ITGB3BP, CCNB2, NPHP3, CDCA2, ABHD6, ZIC2, ROM1, ERCC6L, BIVM, MTMR6, EFCAB14, RABL2B, SPON1, GMPR2, TBC1D2, OGDH, CEP55, INSR, ARPP19, LTO1, RTN3, LDLR, PIK3CD, MRPL20, TTC17, PPP2R2B, GABARAPL2, LIMS1, SUOX, KIF18A, HDHD3, STAT2, CBR3, HEY1, NSMCE4A, CELF5, SAP30, NUP42, TBC1D32, AP4B1, FANCG, RUMY2, SEC22C, USP48, NECAP2, CLPX, PAGR1, CHMP2A, KIAA0586, PFAS, SLC35B4, TRIM43, ADCK2, CASP9, GGPS1, GCNT2, RAB24, ZNF813, ARRDC2, DCP1A, FOLR3, PLAC8, LANCL1, CERS2, NEK2, CCNB1, PVR, UBE2V1, PCDH11X, RTL10, RELL1, ATF4, SEC61G, EIF5, ANKRD18A, WTAP, KDM6B, PPRC1, OAF, METTL14, PIGL, FUNDC2, COX17, FGGY, OSBPL8, ACAD10, CD79B, SOX13, SLC39A11, CPD, FOXD1, CDH16, KDELR2, COMMD5, EXOSC9, WDR5, BCAP29, DIS3L2, CPA4, HSPA6, PPP2R5C, CDCP1, DNM3, CTPS1, ZNF281, IFRD2, RPL23, SLC4A8, SH2B3, EID2B, PPARG, PRR22, IFT70A, POLR3GL, ACSM3, SERPINB5, LAIR1, TULP4, MCM10, MYLK, ATG10, STYK1, ZNF224, SPPL2C, ALPK1, HARS1, MCM7, KNL1, NUSAP1, CSNK1E, TMEM131L, MAPK8, TSPYL2, PFDN4, MAP3K11, FBXO22, ARHGEF39, BBS7, KLF6, UGDH, CAT, CLN8, MSTO1, TTF1, IFT56, SCLT1, CLDN8, SAYSD1, HPF1, SGMS2, NARS2, CDT1, OSBPL6, GLMP, IGHMBP2, MSLN, COPZ2, SHOC1, SURF4, LRR1, STAG1, WDR45, LINGO2, TADA2A, MAPK1, RGL4, C1QTNF1, UQCRQ, FAM50B, PSMD13, HNRNPAB, ALG10B, EMC3, H3C4, TIMMDC1, NUDCD2, GALNT6, SLC66A1, ENO3, MOB3C, MOCS3, PRPSAP1, BCL7B, MAP2K3, CLDN1, TP53, SLC27A3, SFXN5, VAMP4, NDUFB10, TUFT1, XPNPEP3, SCAF4, CAPN2, PPOX, MRPS27, CEP70, SLC15A4, MLX, ZKSCAN8, CEP290, SLC25A3, SHB, BIRC5, GIPC1, ASAH2B, SERPINB4, AMY1B, FAM117B, NOP2, GCH1, UBA52, PDE7A, RNASE4, ATP5ME, CDC25B, LCLAT1, FNTB, CCDC184, PRPF40A, PIMREG, EEF1AKMT2, BCOR, CENPE, ADNP2, DLGAP5, ERI1, PMS2, DZIP3, CTSD, ST6GALNAC4, SPATA6, PRKG1, ING2, SIRPA, FAM111A, LMBRD1, CCNG2, CITED4, PMPCB, DCLRE1B, FYCO1, NRN1L, E2F8, TTK, CDCA3, CCNE1, L3HYPDH, MARCKS, CIT, SMARCA5, ARHGAP11A, SLC25A27, CCDC102B, DLL3, KCNMA1, POLH, CEP63, UNG, PTTG2, WWOX, COA1, MED15, KCNAB1, NEDD4, PSMB9, ZSCAN2, SLC25A15, RANBP1, OR10S1, EHD4, CSPG4, SPRYD3, STX5, SLC25A28, RAB11A, ADD1, PHKG1, DNA2, APLF, NDUFAF5, TIMM44, HMG20B, NACC2, PPP1R26, TSTD1, SIAH2, POLR1B, GOLGA4, PLA2G2D, DHCR7, CASP14, PARD6A, SRC, TMTC3, DUSP7, CDK5RAP3, HESX1, ABCC2, HAUS7, C3, DPP7, CC2D2A, NPHP1, STAU1, CCDC88A, CYB561D2, TMEM132A, ZCCHC4, SEL1L, FAM114A2, EIF2A, CYP4B1, TET1, TAAR2, TEX9, FBXO21, ADAMTS6, ADAMTSL1, DECR2, TRIM21, SCAND3, GEMIN4, ZMYND19, WDR43, JPT1, IFIT1, DOP1A, RBM4, ZFX, DCAF7, NR3C1, ASB8, MAPK8IP2, CDKN3, THUMPD1, MSH3, AGL, IFT88, NMNAT2, CAMKMT, HIRIP3, UNC119B, VEZT, PIGF, HNRNPUL2, SDHAF1, MIS18BP1, ZNF142, TLL1, PDRG1, BSDC1, ATP6V0B, COL1A1, POPDC3, NMI, TRMT1, TK2, NSD2, NHLRC2, TRAF5, ZNF584, QTMAN, DCTD, ATG3, PAX9, NEDD8, MED29, VCP, SLC25A38, MICB, GSR, GOT1, KCNK3, TMLHE, DIAPH1, CRYGA, C6orf132, SH2B1, MPIG6B, SLC25A25, PSPN, ACTR10, NDE1, RELL2, BUB1B, CCDC102A, SDHC, CAVIN3, EIF2B4, MYH9, CCDC15, PPP2R5D, CDRT4, PAF1, BRI3, ZNF324, HNRNPF, GATB, PRSS3, ANKRD36B, B3GALT2, USP53, ZFP90, CSE1L, HMOX1, NPAT, KDM2A, DPH6, EEF2K, CCDC107, DYRK2, TNPO1, MAP4, ETV4, CUL4B, SLC25A16, HOXB6, CCNDBP1, BCL10, KATNBL1, BBS12, HGF, PDIK1L, CHKA, SUPV3L1, CKAP4, FAN1, CHCHD4, SGPP2, MRTFB, ATP13A3, UBE2L3, ABCD1, CASZ1, SERTAD1, LIX1L, NDUFA10, RBM47, ZNF394, PILRB, UPF2, GET1, POR, CENPV, PHF14, MGAT4B, TMEM127, EPHA2, DICER1, ZNF165, RAD51D, ANKMY1, RHBDD2, ELOA, MNS1, NAF1, NIPSNAP2, SH3YL1, ZNF668, PDE3A, ARSL, RAET1E, RAD9A, ZNF367, ZNF326, UBQLN1, HDAC1, GCDH, PTGER4, ZNF384, NUP43, FOS, PPP2CB, SLC12A2, TCAIM, BCKDHB, TAOK3, ABCC6, NOL12, ZCCHC14, GPRC5A, GNL3, ATP1B1, DNASE1, REPS2, MANBA, RBM4B, MLLT10, SLFN11, MED23, IRS1, C1GALT1C1, TUBB6, ZSWIM4, RABL2A, RGS12, JADE1, ESS2, GUCD1, AP3D1, TIAL1, ETS2, PCDH18, SSH2, SLC27A1, SMG9, USP30, WDFY1, ANKRD17, GLTP, ANG, HKDC1, CCS, IL4R, ODF2L, SQSTM1, ZBTB3, PI4K2B, C22orf39, DDX27, FRS3, CLCF1, ZMAT3, ZNF280B, EID1, DENND5A, PSMF1, KTI12, DYNLL1, FMOD, ITGB1BP1, CKAP2L, PFKFB3, ADNP, SS18, MRM2, SMCHD1, PITX2, EIF3CL, FBLN2, NUFIP2, OTOGL, ATXN2L, RGL1, RAB6A, SGK1, TP53BP1, ZNRF3, SLC30A1, CYP1B1, METRNL, OTX2, ZNF302, ADD2, SIDT2, PHKG2, SETDB1, DUX4, HNRNPA1L2, CACNA2D1, IRAK3, ZNF792, CYP27C1, TESK1, NUDT6, NRF1, SINHCAF, UBOX5, BRCA2, KLF11, ZNF282, CRBN, SFXN3, ISCA2, ERLEC1, KDM5C, MED27, UBE2H, PRELID3A, FAM167A, PRPSAP2, ADRM1, RUMY4, KITLG, FAM156A, ABCA5, DNAL1, FBXL6, ATXN2, CEP20, EXOC3, DNAJC4, NT5DC1, RAB33B, CTNNB1, RSRC1, FAABTP, FGF1, ARL14, RPRD2, TIPE1, PPP2R2A, THOC1, KLHL12, LSM5, SPG11, SLC38A1, RPP25L, IQCN, PUS1, SAMD11, SUPT4H1, ALAS1, SLC5A10, GCNA, GNS, NBPF3, GDPGP1, NOP56, IMMP2L, CYB561D1, PRUNE2, P2RY6, EPHX1, MED22, TYMP, GMEB1, IFT52, SYNCRIP, DPP8, KCTD14, GTF2IRD2B, NAT10, LYPD3, ETFRF1, MRPS21, FHL3, ACADM, NIPSNAP3A, STK10, CCDC85A, MAGEA2, DEPDC1, AFP, KDM5B, FAM209B, MYL2, STK17A, ZNF830, THG1L, CPT1B, IL15RA, ASCC1, TJP2, CYP2E1, GALNT2, RHNO1, TUT7, MTHFD2, C21orf58, APOBEC3F, OSGEPL1, NLRP7, DEAF1, HBEGF, MID1, ECI2, PTDSS1, RBM45, TSC22D1, CDH18, RCAN3, GCNT1, TMSB15A, SP6, PLEKHB1, PIF1, VASN, NUF2, CERK, PPARGC1B, ZNF333, TACSTD2, MARK3, TSPAN9, SUSD3, RHOG, LSM11, PSTK, FAM161A, SNCG, AASS, TMEM25, OCIAD2, ARHGAP19, DESI1, ODAD4, CSAG2, CKAP5, EEF1G, ATG14, WSB1, SLC1A5, CEP164, ADIPOR2, JMJD8, ST7, TMEM156, PTTG1, ZNF875, MRRF, EEF1D, ERI3, WDR81, ATRN, DUSP10, BTN3A2, MRPL16, MBTPS1, TCTN2, CCDC34, ATP1B3, EXOSC5, SPIN3, CFAP36, TPD52L1, HARS2, AMY1C, PARP12, MED31, KIF19, TCL1B, DVL3, CMTM7, SPAG16, SIRT3, MOSMO, DPH2, DUS3L, BAIAP2L1, MOCS1, STRC, SMN1, SLC7A2, SNTB2, WDR54, SLC8A1, GRWD1, TFE3, ASPH, B9D2, TP53BP2, PCCB, FIBP, MAPK10, FGF23, HERC4, MCAM, RRAD, BRWD1, FHIP2A, EML1, CLRN1, LRRC18, TOP2A, KLHL4
